Source: Rummagene, which extracts columns of genes from supplementary tables. Genes are given as human symbols even where the study used another organism, and not in the table's order.

Genes (12): C4A PLAC8 C5 C9 NUCLEOLIN C12orf57 CKLF POLR3E CD82 CDK5RAP1 C7 POLR3F
Column: spectrum.00725-24.nxml-TABLE_3-Strain

Paper: PMC11302267
